Paper: PMC13734024
Gene lists read by software from the paper's tables and supplementary files (Rummagene). Names were converted to human gene symbols, whatever the organism studied; row order is not kept.

Column: media-1.xlsx-Potential_targets-Dependency_gene
Genes (289): PALB2, CRKL, NAMPT, CLTC, CDC40, HNRNPU, SNRPB2, AHCYL1, PSMD7, SLU7, TARS1, GSPT1, ADAR, CIAO3, ANAPC15, MVK, UBC, RABIF, KRT8, PSMB5, TUT1, NHP2, TMED10, NDE1, COPA, ZC3H13, METTL1, STX4, CXXC1, PSMD1, VPS25, VBP1, ALG1, EIF3M, DNAAF10, EEF2KMT, H2AX, TRAPPC8, TCOF1, PRPF38B, NCKAP1, MCM3AP, MRPS18C, KTI12, HYPK, OST4, NUP58, CCND1, TYMS, WDR1, CFL1, NACA, PSMD6, HAUS5, RTF2, JUNB, SRSF2, DDX39B, POP5, RFT1, OXA1L, ATP6V1H, CLNS1A, ELOB, MED12, IMP3, SLC33A1, U2AF2, PSMC1, CHMP6, PMVK, TTI2, HNRNPK, POLR3D, FOSL1, TOE1, NUDC, PSMG1, LCMT1, KANSL1, EIF1, RUVBL1, PMPCA, NVL, ANKLE2, SF3A1, TUBB4B, ANLN, ACACA, DUT, RNF168, SMARCA4, TEDC2, KRR1, HEMK2, ATP1A1, NIP7, WDR73, RPL37A, DHFR, POLR1E, CDCA5, CFLAR, BUB1B, LTO1, PFDN1, CDC123, RBM22, ARF1, CCT7, FBXW11, MED24, ACLY, MED30, PSMB6, BCAS2, PTPMT1, MSTO1, SNRPB, TAF5L, GPI, NUP160, ERH, KPNB1, PKMYT1, TXNRD1, POLR1F, RBM42, RARS2, ESS2, POLR3B, TTI1, TELO2, GPX4, TUBA1C, ADSL, VMA22, KRAS, ARIH1, ARHGEF7, EXT1, FEN1, RBM8A, ELL, RAB6A, ZNHIT2, BUB3, SEPSECS, GMPS, EIF2S1, EXOSC4, RNF8, WDR46, RNF4, ITGAV, MAT2A, GEMIN5, POLR1A, PYROXD1, POLD3, CDIPT, DDX5, SNAP23, TXNL4A, MAEA, CHEK1, ANAPC11, PELO, CHMP4B, PPP1R15B, PPP6R3, UBE2N, PPP1R2, NUS1, RICTOR, ADSS2, QARS1, SREBF1, SRP54, INTS11, AK6, DYNC1H1, USP8, CHMP5, GART, UQCR10, ICE2, YPEL5, SMARCA5, DPAGT1, RBM25, HIRA, NAPG, SOD2, IPO9, SPC25, RPLP0, POLR3A, COG7, PSMA5, WDR7, KCMF1, ACO2, LSM7, MTBP, ING3, MVD, AIFM1, KLF5, ABCF1, NSMCE3, IK, ATP5ME, EIF1AX, MBTPS1, WDR77, SOS1, ARPC4, RPRD2, PIK3C3, BUD13, HNRNPH1, SRSF7, HSPA13, RBM4B, NOL6, ANKRD11, MAGOH, KIF18A, DDX3X, EIF4A3, PSMB2, PCYT1A, RIOK1, PREB, LETM1, PABPN1, GMNN, DAD1, SCD, ZW10, MBTPS2, TICRR, PWP2, FLII, POLR2E, TIPARP, RPS13, RPS4X, RAB10, NUP153, SDHB, THOC3, NR2C2AP, WWTR1, RRAGA, AFG3L2, PPP2R1A, THAP1, SMG6, FDPS, SCYL1, ZNHIT3, SF3B2, GTF2B, PDS5A, CFDP1, SDHC, SFPQ, YRDC, XRN1, MIMS1, PPP2CA, UNC50, CDK4, TIPRL, MED1, OGT, PDCD2, ATP6V0B, SCAP, CYB5B, MCL1, TFRC, HSPA9, TRIAP1, TOMM70, HAPLN2, POM121C

Column: media-1.xlsx-Potential_targets-Paralog_gene
Genes (50): CHD3, PPP5C, IREB2, RPS4Y1, PARN, EIF1B, FOSB, RAB8A, HNRNPF, TTC16, KLF3, EIF1AY, ARF4, DHFR, DDX3Y, TUBB, SRSF8, WDR62, DDX24, MAGOHB, DDX17, NAPA, PPP2CB, RAB31, TTC12, NDEL1, KIF22, NRAS, DDX39A, HNRNPUL2, PSMA4, SOS2, DNAH9, YAP1, SMARCA2, WDR73, POM121L2, DSTN, VILL, PPP2R1B, DUSP8, RAB3B, CDK11A, IPO4, PDIK1L, PC, RBBP4, WDR24, TUBB6, BTRC

Column: media-1.xlsx-Potential_targets-Interaction_partner
Genes (68): VTA1, RPS29, CDC16, MMS19, NASP, RPS6KA1, MED16, GTPBP4, ATP6V0D1, SAR1B, NUP50, GOLGA5, AKT1, HTT, POLR3H, BHMT, RPS2, CHAF1B, CHCHD4, NAA15, TAF9, SNU13, PCNA, SF3A3, BUB1B, PPP2R5D, GSTO2, CRBN, CDKN2A, PMM2, BOD1L1, RHOA, GAR1, TRAPPC6B, TAMM41, VAMP3, OSTC, WDR46, HMGCR, NDC80, SNRPB, LARS1, POLR2E, TBL3, RANBP9, MED20, TCP1, TP53, KAT5, PRPF8, LAMTOR1, STT3B, DDI1, LRRFIP2, EAF1, ELAVL1, AK6, DNAJB1, WDR5, ATP6V1B2, NDUFA2, ABCE1, SART1, SNRPD2, CHMP2A, SGF29, VCPKMT, SQSTM1

Column: media-4.xlsx-A_-_Aneuploidy-associated-Vulnerability
Genes (22): AURKB, KIF18A, PRMT5, BUB1B, SREBF2, MAGOHB, ENO2, MAD2L1, UBR4, SLC25A28, UBE2H, DDX3X, NDE1, VPS4A, NUDT17, DHODH, PKMYT1, VPS4B, SREBF1, POLE, PPP2CA, RAF1

Column: media-4.xlsx-B_-_Clinical_Vulnerability-Vulnerability
Genes (15): PIK3CA, WRN, ERBB2, KRAS, CTNNB1, CDK4, BRAF, PRMT5, CDK2, PKMYT1, DDX3X, FGFR3, MAP2K1, EZH2, EGFR

Column: media-5.xlsx-A_-_gRNA_KO-Unnamed_1
Genes (8): DDX3X, CDK9, CDC7, FBXW11, PPP2CA, PPP2R1A, TYMS, PPP1R12C

Column: media-5.xlsx-D_-_TaqMan_Probes-Unnamed_1
Genes (5): EIF1AY, SRY, PPP2CB, DDX3Y, USH2A

Column: media-5.xlsx-E_-_Primer-Unnamed_1
Genes (5): PPP2CB, GAPDH, DDX3Y, DDX3X, PPP2CA
